Paper: PMC9381822
Gene lists read by software from the paper's tables and supplementary files (Rummagene). Names were converted to human gene symbols, whatever the organism studied; row order is not kept.

Column: Table_2.xlsx-Sheet1-Supplementary_Table_2_DDR_pathway_genes_list_in_addition_to_HRR
Caption: were identified as HRR pathway genes (Supplementary Table 1) and other DDR pathway genes (**Supplementary Table 2**)  Click here for additional data file
Genes (137): APEX1, APEX2, APLF, APTX, BARD1, BRCA1, CCNH, CDK7, CENPS, CETN2, CUL3, CUL4A, CUL5, DCLRE1C, DDB1, DDB2, DNTT, ERCC1, ERCC2, ERCC3, ERCC4, ERCC5, ERCC6, ERCC8, FAAP100, FAAP20, FAAP24, FAN1, FANCA, FANCB, FANCC, FANCD2, FANCE, FANCF, FANCG, FANCI, FANCL, GTF2H1, GTF2H3, GTF2H4, GTF2H5, HES1, HLTF, HMGB1, LIG3, LIG4, MAD2L2, MBD4, MLH1, MLH3, MMS19, MNAT1, MPG, MSH2, MSH3, MSH4, MSH5, MSH6, MUTYH, NBN, NEIL1, NEIL2, NEIL3, NHEJ1, NTHL1, OGG1, PALB2, PARP1, PARP2, PARP3, PARP4, PCNA, PMS1, PMS2, PNKP, POLB, POLD1, POLD3, POLD4, POLE, POLE2, POLE3, POLE4, POLH, POLI, POLK, POLL, POLM, POLN, PRKDC, RAD18, RAD23A, RAD23B, RAD51, RAD51C, RBX1, REV1, REV3L, RFC1, RFC2, RFC3, RFC5, RIF1, RMI1, RMI2, RNF168, RNF8, RPA1, RPA2, RPA3, RPA4, SHPRH, SLX1A, SMUG1, TDG, TDP1, TELO2, TOP3B, TP53BP1, UBE2A, UBE2B, UBE2N, UBE2T, UBE2V2, UNG, USP1, UVSSA, WDR48, WRN, XAB2, XPA, XPC, XRCC1, XRCC2, XRCC4, XRCC5, XRCC6

Column: Table_1.xlsx-HRR_pathway_gene_list-Supplementary_Table_1_HRR_genes_list
Caption: Forty-four genes were identified as HRR pathway genes (**Supplementary Table 1**)  Click here for additional data file
Genes (44): BARD1, BRCA1, EME1, ERCC1, GEN1, H2AX, MUS81, NBN, PALB2, PARP1, PARP2, PCNA, POLD1, POLD3, POLD4, POLH, PPP4R2, RAD51, RAD51B, RAD51C, RAD52, RAD54B, RAD54L, RBBP8, RDM1, RECQL4, RFC1, RFC2, RFC3, RFC5, RMI1, RMI2, RPA1, RPA2, RPA3, RPA4, SEM1, SLX1A, SPO11, TOP3B, TP53BP1, WRN, XRCC2, XRCC3

Column: Table_3.xlsx-Sheet1-Supplementary_Table_3_Correlation_of_HRR_pathway_genes_with_tumor_immune_microenvironment_related_immune_cell_infiltration; Table_3.xlsx-Sheet2-BARD1
Caption: which POLD1 and POLD3 have a positive or negative effect on different immune cells (**Supplementary Table 3**)  Click here for additional data file
Genes (22): BRCA1, EME1, ERCC1, GEN1, H2AX, MUS81, PALB2, POLD1, POLD3, RAD54L, RBBP8, RFC1, RFC2, RMI1, RPA1, RPA2, RPA4, SPO11, TOP3B, TP53BP1, WRN, XRCC3

Column: Table_3.xlsx-Sheet1-Unnamed_2
Caption: which POLD1 and POLD3 have a positive or negative effect on different immune cells (**Supplementary Table 3**)  Click here for additional data file
Genes (6): NBN, PARP1, POLD1, POLD3, RAD52, RFC3

Column: Table_3.xlsx-Sheet1-Unnamed_4
Caption: which POLD1 and POLD3 have a positive or negative effect on different immune cells (**Supplementary Table 3**)  Click here for additional data file
Genes (15): PARP2, PCNA, POLD4, POLH, PPP4R2, RAD51, RAD51B, RAD51C, RAD54B, RECQL4, RFC5, RMI2, RPA3, SLX1A, XRCC2
